Paper: PMC2672935
Source: Rummagene, which extracts columns of genes from supplementary tables. Genes are given as human symbols even where the study used another organism, and not in the table's order.

Column: 1471-2180-9-28.nxml--Symbol
Caption: parallel cell supernatants of HCA-7 cells pre- and post-induction with C. jejuni BCE. Table **5**  Cytokine and chemokine levels (pg/ml) pre- and post-induction of HCA-7 cells with C. jejuni BCE for 6 hIL10IL6IL1βIL8CCL20
Genes (46): ANXA1, ARHGAP29, C1QTNF3, CD248, CHMP6, COL4A5, COX7B, CRIP1, CTDSPL, DARS2, DUT, EHBP1, FGFBP1, FOXF2, GJD2, GLRX, HFE, HS1BP3, ID1, ID2, ID3, KLF1, LAMB1, LGALS4, LHX3, MALL, MPRIP, ODF1, POLR3K, PRR15L, RANBP1, REG1A, RFC4, ROCK2, RPA3, RRM2, SCNN1A, SFN, SKP2, SLC2A1, SPC25, SPINK1, TGFB2, TXNIP, TYMS, UNG

Column: 1471-2180-9-28.nxml--Ingenuty_Name
Genes (7): ATP1B1, CXCL8, MMP7, NFKBIA, RARRES1, SDC4, TNIP1
